Source: Rummagene, which extracts columns of genes from supplementary tables. Genes are given as human symbols even where the study used another organism, and not in the table's order.

Genes (6): IL10 IL4 CRP IL17A IL6 IL2
Column: fnagi-11-00210.nxml--Measurement
Caption: Tables 2A,**B**  Results from the current analysis, compared to meta-analysis by Qin et al. (2016)IL-6TNF-αIL-1 βCRPIL-10IL-2IFNγIL-4IL-8IL-1αIL-17A

Paper: PMC6718721
